Source: Rummagene, which extracts columns of genes from supplementary tables. Genes are given as human symbols even where the study used another organism, and not in the table's order.

Genes (5): ABCA1 ABCA9 ABCC4 ATP7B CYP4F3
Column: ocl-2024-0102-0012-540395.nxml-Table_2-Medium

Genes (6): ABCB6 ABCC1 ABCC4 ATP7B CYP2D6 CYP4F3
Column: ocl-2024-0102-0012-540395.nxml-Table_4-Gene

Genes (33): ABCA1 ABCA12 ABCA13 ABCA4 ABCA7 ABCA8 ABCA9 ABCB5 ABCB6 ABCB8 ABCC1 ABCC10 ABCC11 ABCC2 ABCC3 ABCC4 ABCC6 ATP7B BIRC6 CFTR CIT DEPDC5 EPHX2 MAP2 NCOA2 NCOA6 NCOR2 PARD3B PIK3C2B SLC22A1 TSC2 TUBB1 XDH
Column: Supplementary_material-Suppl.1-s1.docx-2-Gene

Genes (14): ABCA12 ABCA13 ABCA4 ABCA7 ABCC2 BIRC6 CIT DEPDC5 EPHX2 MAP2 NCOA2 NCOA6 NCOR2 PIK3C2B
Column: Supplementary_material-Suppl.1-s1.docx-3-Benign_set

Genes (14): ABCA1 ABCA3 ABCA9 ABCB6 ABCC1 ABCC11 ABCC4 ABCD4 ATP7B CFTR CYP4F3 SLC22A1 SLC67A1 TUBB1
Column: Supplementary_material-Suppl.1-s1.docx-3-REVEL

Genes (12): ABCA1 ABCA3 ABCA9 ABCB6 ABCC1 ABCC11 ABCD4 ATP7B CFTR CYP4F3 SLC22A1 TUBB1
Column: Supplementary_material-Suppl.1-s1.docx-3-MetaSVM; Supplementary_material-Suppl.1-s1.docx-3-MetaSVM_1

Genes (6): ABCA1 ABCC1 ABCC4 CFTR SLC22A1 TUBB1
Column: Supplementary_material-Suppl.1-s1.docx-3-CADD; Supplementary_material-Suppl.1-s1.docx-3-CADD_1

Genes (10): ABCA1 ABCA9 ABCC1 ABCC11 ATP7B CFTR CYP4F3 SLC22A1 SLC67A1 TUBB1
Column: Supplementary_material-Suppl.1-s1.docx-3-MA; Supplementary_material-Suppl.1-s1.docx-3-MA_1

Genes (9): ABCB5 ABCB6 ABCC1 ABCC4 ABCC6 ABCD4 CFTR SLC22A1 SLC67A1
Column: Supplementary_material-Suppl.1-s1.docx-4-REVEL_n

Genes (9): ABCB5 ABCB6 ABCC1 ABCD4 CFTR CYP4F3 DPYD SLC22A1 TUBB1
Column: Supplementary_material-Suppl.1-s1.docx-4-MetaSVM_n

Genes (10): ABCB5 ABCC4 ABCC6 ABCD3 AKR1A1 CIDEC GSTA5 GSTK1 SLC22A1 SLC67A1
Column: Supplementary_material-Suppl.1-s1.docx-4-CADD_n

Genes (10): ABCC1 CYP2C8 CYP3A43 CYP4B1 DPYD GSTA5 SLC22A1 SLC67A1 TUBB1 UGT2B17
Column: Supplementary_material-Suppl.1-s1.docx-4-MA_n

Paper: PMC11614307
